Paper: PMC4177605
Gene lists read by software from the paper's tables and supplementary files (Rummagene). Names were converted to human gene symbols, whatever the organism studied; row order is not kept.

Column: 2050-7771-1-28-S2.xls-Sheet1-Gene_Symbol
Caption: Complement and coagulation cascade pathway resulted altered in R6/**2**  Additional file 2Complement and Coagulation Cascades Pathway members part of the core enrichment. Description: Annotations of genes with corresponding Affy Id are reported together with GSEA statistic (enrichment score, ES) and LIMMA statistics (fold change, FC, and p-value  Click here for file
Genes (25): F2, FGG, KNG1, F13B, CPB2, C8G, SERPING1, CFI, MBL2, FGB, C2, CFH, SERPINC1, C1R, C1S, PROC, SERPINA5, C3, C9, KLKB1, FGA, SERPIND1, PLAT, F9, PLG

Column: 2050-7771-1-28-S3.xls-Sheet1-Gene_Symbol
Caption: the expression of target genes involved in carbohydrate, amino acid and lipid metabolism. Figure **3**  Additional file 3PPAR Signaling Pathway members part of the core enrichment. Description: Annotations of genes with corresponding Affy Id are reported for PPAR signaling pathway; GSEA statistic (enrichment score, ES) and LIMMA statistics (fold change, FC, and p-value) are also showed  Click here for file
Genes (21): APOA1, FABP2, APOC3, ADIPOQ, PPARG, SLC27A2, CPT2, CYP7A1, FABP1, CPT1B, UCP1, SLC27A5, HMGCS2, ACADL, APOA5, APOA2, RXRB, PPARD, ACSL4, FABP6, CYP8B1

Column: 2050-7771-1-28-S4.xls-Sheet1-Gene_Symbol
Caption: database, only two resulted significantly modulated: dilated cardiomyopathy and cardiac muscle contraction pathways (Figure **4**)  Additional file 4Cardiac Muscle Contraction Pathway members part of the core enrichment. Description: Annotations of genes with corresponding Affy Id are reported together with GSEA statistic (enrichment score, ES) and LIMMA statistics (fold change, FC, and p-value) for Cardiac Muscle Contraction pathway  Click here for file
Genes (22): CACNG3, MYL2, TNNC1, ACTC1, MYH6, SLC8A1, TNNI3, TPM2, COX6A2, CACNA1S, MYH7, CACNG6, ATP1A3, COX7B2, COX6B2, TNNT2, COX7A1, RYR2, CACNG1, MYL3, CACNA1F, ATP1B4

Column: 2050-7771-1-28-S5.xls-Sheet1-Gene_Symbol
Caption: two resulted significantly modulated: dilated cardiomyopathy and cardiac muscle contraction pathways (Figure 4 and **5**)  Additional file 5Dilated Cardiomyopathy Pathway members part of the core enrichment. Description: Annotations of genes with corresponding Affy Id are reported together with GSEA statistic (enrichment score, ES) and LIMMA statistics (fold change, FC, and p-value) for Dilated Cardiomyopathy pathway  Click here for file
Genes (28): ITGB6, TNF, SLC8A1, TTN, ACTC1, MYL3, MYH6, ADCY4, TNNT2, PLN, CACNG3, ITGA8, ADCY2, SGCG, TPM2, ITGA10, MYBPC3, CACNA1S, MYL2, TNNI3, CACNG6, ITGA1, CACNA1F, RYR2, CACNA2D4, MYH7, ADCY5, CACNG1
